Paper: PMC12025159
Source: Rummagene, which extracts columns of genes from supplementary tables. Genes are given as human symbols even where the study used another organism, and not in the table's order.

Column: biomimetics-10-00236.nxml-Table_4-Func; biomimetics-10-00236.nxml-Table_5-Func
Genes (10): ATP5PF F5 F7 F9 F8 F3 F2 F12 F11 F10
